Gene lists read by software from the paper's tables and supplementary files (Rummagene). Names were converted to human gene symbols, whatever the organism studied; row order is not kept.

Genes (30): APC, ATM, BAP1, BARD1, BMPR1A, BRCA1, BRCA2, BRIP1, CDH1, CDK4, CDKN2A, CHEK2, EPCAM, GREM1, MITF, MLH1, MSH2, MSH6, MUTYH, NBN, PALB2, PMS2, POLD1, POLE, PTEN, RAD51C, RAD51D, SMAD4, STK11, TP53
Column: 12864_2018_4659_MOESM1_ESM.xlsx-Sheet1-Gene
Caption: Here, we analyze a set of 7**1**  Table S1. Genes in panel. Genes tested in the 30-gene NGS panel. Variants in genes indicated with an asterisk (*) were not evaluated by the machine learning model because only large copy number variants were evaluated in these genes. (XLSX 27 kb)

Paper: PMC5904977
